Paper: PMC7732482
Source: Rummagene, which extracts columns of genes from supplementary tables. Genes are given as human symbols even where the study used another organism, and not in the table's order.

Column: Table_1.DOCX-2-RG_TG
Caption: was from soybean oil and lard oil, and the diet formula was shown in **Supplementary Table 1**  Click here for additional data file
Genes (5): B2M, HPRT1, PPIA, RPLP0, YWHAZ

Column: Table_1.DOCX-3-RG_TG
Caption: was from soybean oil and lard oil, and the diet formula was shown in **Supplementary Table 1**  Click here for additional data file
Genes (6): ACTB, B2M, PPIA, RPLP0, TBP, YWHAZ

Column: Table_1.DOCX-4-RG_TG
Caption: was from soybean oil and lard oil, and the diet formula was shown in **Supplementary Table 1**  Click here for additional data file
Genes (6): B2M, HPRT1, PPIA, RPLP0, TBP, YWHAZ

Column: Table_1.DOCX-5-RG_TG
Caption: was from soybean oil and lard oil, and the diet formula was shown in **Supplementary Table 1**  Click here for additional data file
Genes (5): HPRT1, PPIA, RPLP0, TBP, YWHAZ

Column: Table_1.DOCX-6-RG_TG
Caption: was from soybean oil and lard oil, and the diet formula was shown in **Supplementary Table 1**  Click here for additional data file
Genes (7): ACTB, B2M, HPRT1, PPIA, RPLP0, TBP, YWHAZ

Column: Table_1.DOCX-7-RG_TG
Caption: was from soybean oil and lard oil, and the diet formula was shown in **Supplementary Table 1**  Click here for additional data file
Genes (7): B2M, GAPDH, HPRT1, PPIA, RPLP0, TBP, YWHAZ

Column: fnut-07-589771.nxml--Gene_symbol; fnut-07-589771.nxml--NormFinder; fnut-07-589771.nxml--BestKeeper; fnut-07-589771.nxml--Consensus; fnut-07-589771.nxml--Unnamed_7; and 1 more
Caption: In femoral muscle, as shown in **Table 7**  Analysis of reference gene expression variability in the femoral muscle during the development of obesityGenesRPLP0HPRTPPIATBPYWHAZACTB18SGAPDHB2MUBC
Genes (9): ACTB, B2M, GAPDH, HPRT1, PPIA, RPLP0, TBP, UBC, YWHAZ
